Paper: PMC9970971 (part 1 of 2)
Gene lists read by software from the paper's tables and supplementary files (Rummagene). Names were converted to human gene symbols, whatever the organism studied; row order is not kept.

Column: 41419_2023_5700_MOESM10_ESM.xlsx-Sheet1-Supplementary_Table_2_The_RNA-seq_gene_expression_profile_affected_by_GMDS-AS1_knockdown_with_shRNA
Caption: GMDS-AS1 promotes CRC initiation, we performed RNA-seq, and the transcriptome data were analyzed (GSE **2**)  Table S2
Genes (2222): ABCA9, ABCB1, ABCC11, ABCC12, ABCC2, ABCG2, ABCG4, ABHD11, ABHD4, ABI3BP, ABLIM3, ABTB3, ACACB, ACAP3, ACAT1, ACBD7, ACER2, ACKR2, ACP3, ACP5, ACP7, ACR, ACRBP, ACSBG1, ACSL6, ACTA1, ACTB, ACTN2, ACVR1, ACVR1C, ACVRL1, ACY3, ADAM9, ADAMTS10, ADAMTS13, ADAMTS15, ADAMTS16, ADAMTS17, ADAMTS2, ADAMTS6, ADAMTS9, ADAP1, ADAT1, ADAT3, ADCY4, ADCY6, ADCYAP1R1, ADD3, ADGRB1, ADGRB2, ADGRD1, ADGRG3, ADISSP, ADM2, ADM5, ADPRH, ADPRS, ADRA1B, ADRA2C, ADRB1, ADRB2, ADSS1, ADTRP, AFAP1L1, AFAP1L2, AFG3L2, AFMID, AGPAT1, AGPAT5, AHDC1, AHSA1, AIP, AJUBA, AK9, AKR7A3, AKT3, ALDH18A1, ALDH1A3, ALDH1L2, ALDH3A1, ALDH5A1, ALG12, ALOX15, ALOX5, ALPK1, ALPK2, ALPL, AMDHD1, AMFR, AMIGO2, AMOT, AMOTL1, AMOTL2, ANGPT2, ANGPT4, ANGPTL4, ANKAR, ANKFN1, ANKLE1, ANKRD1, ANKRD13B, ANKRD44, ANKRD45, ANO1, ANO10, ANO4, ANO5, ANTXR1, ANTXR2, ANXA2R, ANXA3, AOC1, AOC2, AOC3, AOX1, AP1S2, AP1S3, AP2B1, AP3B2, AP3S1, APBA1, APBA2, APEX1, APH1B, APLF, APLP1, APOBEC3H, APOBR, APOD, APOL6, APOLD1, APP, AREG, AREL1, ARF3, ARHGAP19, ARHGAP22, ARHGAP24, ARHGAP31, ARHGAP40, ARHGAP9, ARHGDIA, ARHGDIB, ARHGEF28, ARHGEF37, ARHGEF40, ARHGEF6, ARID3B, ARID5A, ARID5B, ARL14, ARL2, ARL4C, ARL6IP1, ARL6IP5, ARMCX4, ARMH4, ARNT2, ARPIN-AP3S2, ARRDC4, ARSD, ARSI, ART5, ARTN, ASAP2, ASB2, ASCC1, ASF1B, ASGR1, ASNS, ASPNAT, ASPRV1, ATF3, ATF5, ATG2A, ATG4D, ATG9A, ATOH8, ATP10D, ATP2B2, ATP2C2, ATP5F1C, ATP5MC3, ATP5PB, ATP6V0A4, ATP6V0C, ATP6V0D1, ATP6V1A, ATP6V1C2, ATP8A2, ATP8B4, ATRNL1, AXIN2, AXL, AZGP1, B3GALNT1, B3GALT5, B3GAT1, B3GLCT, B4GALT6, BAD, BBC3, BCAP29, BCAT2, BCKDHB, BCL11A, BCL2, BCL3, BCL6B, BCL7A, BCO2, BDKRB2, BDNF, BEAN1, BEST1, BEST2, BEST3, BEST4, BEX4, BHLHA15, BHLHE40, BHLHE41, BICD2, BIN2, BIRC3, BIRC7, BMERB1, BMP2, BMP4, BNIPL, BOLA2, BORCS6, BORCS7, BRSK2, BTBD2, BTG1, BTN1A1, C10orf95, C13orf46, C17orf107, C17orf114, C1QTNF12, C1QTNF2, C1QTNF6, C1orf162, C1orf198, C2, C2orf72, C2orf78, C3, C3orf52, C4orf36, C4orf54, C5, C6orf136, C7orf57, C8orf88, CA8, CABLES2, CABP1, CACHD1, CACNA1C, CACNA1D, CACNA1S, CACNA2D1, CACNA2D2, CACNB4, CACNG7, CACYBP, CADM4, CALB2, CALCB, CALCR, CALCRL, CALD1, CALHM3, CAMK2D, CAPN15, CAPN8, CAPRIN2, CAPS, CARD10, CARM1, CARMIL3, CARNMT1, CARNS1, CASS4, CASTOR1, CASTOR2, CATSPER1, CBL, CBLC, CBX6, CCBE1, CCDC102B, CCDC154, CCDC17, CCDC171, CCDC33, CCDC38, CCDC42, CCDC63, CCDC68, CCDC70, CCDC80, CCK, CCM2L, CCN1, CCN2, CCND2, CCNE2, CCNI2, CCNJL, CCP110, CCR3, CD19, CD200R1, CD22, CD24, CD274, CD300C, CD52, CD55, CD72, CD79A, CD79B, CD82, CD8A, CDC20B, CDC25B, CDC42EP5, CDH15, CDIN1, CDIPT, CDK5R2, CDKL5, CDKN2C, CDR2L, CEBPB, CEL, CELF6, CEMIP, CEMP1, CEND1, CEP295NL, CERKL, CFAP100, CFAP20DC, CFAP45, CFAP53, CFAP57, CFAP58, CFAP96, CGB1, CGB2, CGB5, CGNL1, CHAC1, CHAMP1, CHAT, CHCHD10, CHORDC1, CHRFAM7A, CHRM4, CHRNA10, CHRNA7, CHRNA9, CHST1, CHST13, CHST15, CHSY3, CIAO2A, CIAO3, CIBAR1, CIC, CIMIP5, CIP2A, CITED1, CITED4, CKMT1B, CLCF1, CLCN1, CLCNKA, CLCNKB, CLDN1, CLDN6, CLEC18A, CLEC18B, CLEC18C, CLGN, CLIC2, CLIC3, CLIC4, CLIC5, CLMN, CLTRN, CLUH, CLUL1, CMPK2, CMTM8, CMYA5, CNGA1, CNGB1, CNOT6, CNTN1, CNTNAP1, CNTNAP2, COA6, COBL, COCH, COL13A1, COL15A1, COL16A1, COL18A1, COL24A1, COL26A1, COL4A1, COL4A3, COL4A4, COL5A2, COL5A3, COL6A3, COL9A1, COL9A2, COL9A3, COMMD2, COMTD1, COQ8A, CORIN, CORO2B, COX10, COX14, COX7B, COXFA4, CPEB2, CPLANE1, CPLX1, CPLX2, CPNE5, CPOX, CPQ, CPXM1, CR2, CRACDL, CRB1, CRB3, CREB3L1, CREB3L2, CREB5, CREG2, CRISPLD2, CRLF2, CRMP1, CROCC2, CRTAP, CRY1, CRYM, CSAD, CSDC2, CSF2RA, CSGALNACT2, CSKMT, CSPG5, CSTA, CSTB, CTDSPL, CTHRC1, CTNNAL1, CTRL, CTSO, CTSV, CTXN1, CUTC, CXCL1, CXCL8, CXCR4, CXXC4, CYB5B, CYB5R2, CYB5R3, CYBRD1, CYP11A1, CYP1B1, CYP26A1, CYP27A1, CYP2E1, CYP46A1, CYP4F11, CYRIA, CYS1, CYSRT1, CYTH3, DAPK1, DAPK2, DAW1, DBNDD1, DBNDD2, DBT, DCAF11, DCAF4L1, DCDC2B, DCLK2, DCLRE1A, DCST2, DCTN5, DCXR, DDA1, DDAH1, DDIT3, DDIT4, DDN, DDTL, DDX24, DDX54, DEPP1, DES, DESI2, DET1, DFFB, DHFR2, DHRS12, DHRS2, DHRS9, DHTKD1, DIRAS1, DIRAS3, DISC1, DKK3, DLG4, DLK2, DLL4, DMBT1, DMGDH, DNAAF5, DNAH2, DNAH3, DNAI1, DNAJA1, DNAJB1, DNAJC11, DNAJC15, DNASE1L2, DND1, DNHD1, DOCK10, DOCK11, DOCK8, DOK3, DOK7, DOLK, DOT1L, DPCD, DPH2, DPY19L4, DPYSL2, DRAM1, DRAXIN, DRC7, DRC8, DRD1, DTNA, DTWD2, DUOX2, DUOXA1, DUS1L, DUSP10, DUSP2, DUSP5, DUSP8, DYDC2, DYNLRB1, DYRK1A, DYRK1B, DYSF, EBF2, EBF3, EBI3, EDAR, EDNRA, EFCAB6, EFCC1, EFHD1, EFNA3, EFNA5, EFR3B, EGF, EGLN3, EGR1, EGR2, EGR3, EHD2, EIF2A, EIF2B3, EIF3B, EIF4EBP2, EIF5A, EIF5AL1, ELMO1, ELOF1, ELOVL3, EMILIN1, EMILIN2, EMX2, ENDOG, ENO3, ENPP1, ENPP2, ENTPD8, ENTREP1, ENTREP3, EOGT, EPDR1, EPHA2, EPHB6, EPS8L1, EPS8L3, EPSTI1, ERGIC1, ERICH5, ERVH48-1, ESCO2, ESPNL, ESRRA, ETS1, ETV1, ETV5, ETV7, EVA1A, EVC, EVI5L, EXOSC4, EXOSC6, EXTL1, EXTL2, F11R, F2RL1, F2RL2, F3, F5, FAABTP, FAHD1, FAM107B, FAM110C, FAM117A, FAM124A, FAM131B, FAM167A, FAM171A1, FAM180A, FAM217B, FAM222A, FAM234A, FAM78A, FARP1, FASN, FAT2, FAU, FAXC, FBF1, FBLL1, FBLN5, FBN2, FBN3, FBRSL1, FBXL13, FBXL16, FBXL18, FBXO10, FBXO15, FBXO43, FBXO48, FBXO6, FBXW10, FCER2, FCGRT, FCHO1, FCRLB, FDFT1, FEM1A, FER1L5, FERMT3, FEZ1, FEZF1, FGD2, FGD3, FGF1, FGF19, FGF2, FGF21, FGF8, FGFBP3, FGG, FGGY, FHL3, FHOD3, FIGNL1, FIGNL2, FLG, FLNC, FLRT3, FLT3, FLT4, FLVCR2, FMNL3, FN1, FNDC1, FNDC4, FOLR1, FOS, FOSL1, FOXA1, FOXD4, FOXD4L1, FOXK1, FOXL2NB, FOXN4, FOXP3, FOXP4, FRAT1, FRMD4B, FRMD6, FRMPD1, FRMPD3, FRY, FRZB, FSCN1, FSCN2, FST, FSTL1, FTO, FXYD6, FYN, FYTTD1, FZD1, FZD7, FZD8, FZD9, G6PD, GAB1, GAB3, GABRE, GABRR2, GADD45B, GADD45GIP1, GAL3ST3, GALNT2, GALR2, GAREM1, GAS2L1, GASK1A, GATAD2A, GATM, GBA2, GBF1, GBX1, GCH1, GCK, GCM1, GCM2, GCNT2, GCNT3, GCNT4, GCOM1, GCSAM, GDF1, GEM, GEMIN4, GEMIN5, GFAP, GFI1, GFOD2, GGACT, GGH, GGT7, GJB2, GJB3, GJB4, GJB6, GLB1L, GLI1, GLI2, GLIS2, GLO1, GLYCTK, GNA11, GNA12, GNA15, GNAI2, GNB1L, GNE, GNG2, GNS, GOLGA6A, GOLGA6B, GOLGA6D, GOLGA6L22, GOLGA8F, GPA33, GPC3, GPC4, GPI, GPLD1, GPR107, GPR137B, GPR137C, GPR146, GPR158, GPR162, GPR176, GPR19, GPR20, GPR26, GPR35, GPR37, GPR39, GPR45, GPR55, GPR68, GPR75, GPR83, GPRC5D, GPRIN2, GPRIN3, GPSM3, GPT, GPT2, GPX8, GRAMD1C, GRAMD2A, GRAP2, GRB10, GRHL1, GRHL3, GRIK2, GRIK5, GRIN2A, GRIN2C, GRIP2, GRK2, GRPEL2, GRWD1, GSDME, GTF2H1, GTPBP2, GTPBP6, GUCY2D, H2AC25, H2AX, H2BC6, H3C10, HAP1, HAS3, HAUS8, HCN4, HDAC9, HECTD3, HECW2, HEG1, HEPH, HEPHL1, HERC3, HES1, HEY1, HHAT, HIC2, HID1, HIGD2A, HINT1, HIP1, HIPK2, HIVEP2, HKDC1, HLA-DMB, HLA-DOA, HLA-DPA1, HLA-DPB1, HLA-DRA, HLA-DRB1, HLA-DRB5, HLF, HMCN1, HMCN2, HMG20A, HMOX1, HMOX2, HMSD, HNF4G, HOGA1, HOXA1, HOXA10, HOXA4, HOXA7, HOXB9, HOXC13, HOXD8, HPCAL4, HPGD, HPN, HRG, HRH1, HRK, HS1BP3, HS6ST3, HSD17B10, HSD17B6, HSD17B7, HSPA12B, HSPA13, HSPA1B, HSPA8, HSPB1, HSPBP1, HSPE1, HTR1D, HTRA1, HYAL1, HYAL3, HYLS1, IDH2, IDNK, IER3, IFFO1, IFI27L1, IFITM10, IFNAR1, IFNAR2-IL10RB, IFNE, IFRD1, IGDCC3, IGDCC4, IGF1R, IGF2, IGF2BP1, IGFBP3, IGFBP5, IGFBP6, IGFL4, IGFN1, IGLL5, IGSF3, IGSF8, IKBKE, IKZF2, IKZF3, IL11, IL12RB2, IL13RA1, IL15, IL18R1, IL1A, IL1R2, IL1RAP, IL20RA, IL20RB, IL21R, IL27RA, IL31RA, IL32, IL6ST, ILDR1, ILDR2, IMP3, IMP4, IMPACT, IMPDH1, INAFM1, INCA1, INHBB, INHBC, INHBE, INKA1, INPP5D, INPPL1, INSC, INSIG1, INSRR, INSYN1, IQCE, IQCH, IQCN, IQGAP2, IRF2BP2, IRS1, ITGA11, ITGA2B, ITGA7, ITGA9, ITGAX, ITGB3, ITGB6, ITPA, ITPRIP, IZUMO4, JAG2, JDP2, JMJD6, JMJD7, JMJD8, JPH3, JSRP1, JUN, JUND, KALRN, KAT2B, KAT7, KATNAL1, KATNAL2, KBTBD2, KCNAB2, KCNC1, KCND3, KCNE5, KCNF1, KCNG3, KCNH3, KCNJ14, KCNJ4, KCNJ5, KCNK13, KCNMB4, KCNN3, KCNQ2, KCNQ3, KCNRG, KCNS3, KCNT1, KCNV2, KCP, KCTD12, KCTD14, KCTD15, KHDC1L, KIAA0319, KIAA0930, KIAA1549L, KIF12, KIF19, KIF21B, KIRREL2, KISS1R, KLC2, KLF12, KLF13, KLF16, KLF2, KLF8, KLHDC1, KLHDC3, KLHDC7A, KLHDC7B, KLHDC8A, KLHL2, KLHL38, KLK4, KLK5, KLK7, KLRC3, KMT5A, KRABD5, KRCC1, KRT16, KRT18, KRT222, KRT23, KRT39, KRT7, KRT8, KRT80, KRT81, KRT83, KRT86, KRT9, KRTAP3-1, KSR1, LAG3, LAGE3, LAMA3, LAMA4, LAMA5, LAMB1, LAMC2, LAMP1, LAMP2, LAMP3, LARGE1, LARP6, LASP1, LBH, LCAT, LCK, LCN2, LCNL1, LDHD, LDLRAD4, LEAP2, LEMD1, LGALS3BP, LGALS4, LGALS7, LGALS7B, LGI3, LGMN, LHX1, LHX9, LIFR, LILRB5, LIMCH1, LIMK1, LIMS2, LIN28A, LIN52, LIPE, LIPT2, LIX1L, LMO1, LMO2, LMO4, LMOD1, LOC102724428, LOC102725191, LOC124909439, LOC127814297, LOC128125814, LONRF2, LOXL2, LOXL4, LPAR5, LPGAT1, LRAT, LRG1, LRIG1, LRP12, LRP3, LRP4, LRRC15, LRRC26, LRRC32, LRRC71, LRRC8B, LRRCC1, LRTM3, LSM1, LSP1, LTBP1, LTBP2, LTBP3, LVRN, LY6E, LY6G5B, LYPD3, LYPD6, LYPD6B, LYRM9, MAB21L4, MACC1, MACIR, MAF1, MAGEE1, MAMDC2, MAMSTR, MAN1C1, MAP1B, MAP1S, MAP2, MAP2K6, MAP2K7, MAP3K15, MAP3K21, MAP4, MAP4K1, MAP6D1, MAPK11, MAPK8, MAPRE3, MARCHF1, MARCHF4, MARCKSL1, MAST4, MATCAP2, MATN2, MATN4, MB21D2, MBD2, MCAM, MCAT, MDGA1, MDM2, ME2, ME3, MECOM, MED12L, MED16, MED24, MED25, MEGF11, MEGF8, MERTK, MEX3D, MFHAS1, MFSD2A, MGAT4A, MGAT4C, MICB, MIEF1, MILR1, MINAR1, MISP3, MITF, MLEC, MLLT11, MMACHC, MMGT1, MMP15, MMP19, MMP23B, MMP28, MNS1, MOB1A, MOB3B, MORF4L1, MORF4L2, MOXD1, MPC2, MPP4, MPST, MRAP2, MRAS, MRC2, MRGPRF, MRO, MRPL2, MRPL34, MRPL36, MRPL38, MRPL4, MRPS2, MRPS27, MSX1, MT1E, MT1F, MT1X, MT2A, MTCL3, MTSS1, MTSS2, MTUS2, MUC16, MUC20, MUC5B, MUCL3, MVK, MX1, MXRA8, MYADML2, MYG1, MYH14, MYH15, MYLK, MYLK4, MYO18B, MYO3B, MYO7A, MYO7B, MYOM1, MYOM2, MYPOP, MYRIP, MYZAP, N4BP2, N4BP2L1, NAA60, NAALAD2, NACC1, NACC2, NADK, NALF2, NANOS1, NAP1L1, NAP1L5, NAPA, NARF, NAT16, NAV2, NAV3, NCALD, NCAM1, NCAN, NCBP2AS2, NCEH1, NCKAP1L, NCMAP, NCOR2, NCS1, NDNF, NDUFA5, NDUFA8, NDUFS7, NEB, NECAB2, NECTIN1, NEDD8, NEDD9, NELFA, NELFCD, NEMP1, NEMP2, NEO1, NES, NEU1, NEURL1B, NEUROD2, NEUROG2, NFASC, NFATC1, NFE2, NFIB, NFIX, NFKBIA, NFKBIZ, NFS1, NFYA, NGFR, NHLH1, NHSL1, NHSL2, NIBAN1, NIPSNAP3A, NIPSNAP3B, NKIRAS1, NLK, NLRP12, NLRP5, NMNAT2, NOB1, NOG, NOP16, NOS1AP, NOTCH2, NOTUM, NPAS1, NPB, NPFF, NPHS1, NPIPA3, NPNT, NPPC, NPR2, NPRL3, NR1I3, NR2F1, NR2F6, NR3C2, NR4A2, NR5A1, NRARP, NRAS, NREP, NRG1, NRP1, NRP2, NRSN2, NSDHL, NSMF, NT5C1B-RDH14, NTF4, NTHL1, NTN4, NTN5, NTNG2, NTRK1, NTRK3, NUAK2, NUDT19, NUTF2, NWD1, NXN, NXNL2, NXPH3, NXPH4, OASL, OAT, OGFR, OIP5, OLFM1, OLFML2A, OLFML2B, OLFML3, OPRL1, OR51B4, OR51I1, OR51I2, OR52D1, OR52W1, ORAI2, OSBPL5, OSBPL6, OSGIN2, OST4, OTUB2, OTUD1, OVOL1, OVOL2, P2RX7, P2RY12, P2RY6, P3H2, P4HA3, PAAF1, PADI1, PADI2, PADI3, PADI4, PAG1, PAK4, PALLD, PALM3, PANX2, PAOX, PAQR8, PAQR9, PARD3B, PARK7, PARL, PAX6, PAX7, PBX3, PCDH1, PCDHAC1, PCDHAC2, PCDHGA9, PCED1B, PCK2, PCSK4, PCTP, PDE10A, PDE11A, PDE1A, PDE1B, PDE2A, PDE3A, PDE4D, PDE5A, PDGFB, PDHX, PDK3, PDLIM5, PEG10, PELI2, PELI3, PEX5L, PFN4, PGA3, PGAM1, PGBD5, PGPEP1, PHGDH, PHOSPHO1, PHTF1, PI4K2B, PIERCE1, PIGZ, PIK3AP1, PIK3C2B, PIK3CD, PIK3R1, PIK3R6, PILRA, PIM1, PIM2, PIP4K2C, PIP5K1C, PITX1, PIWIL2, PJVK, PKDCC, PLA2G4A, PLA2G4C, PLA2G7, PLA2R1, PLAC8L1, PLAG1, PLAGL2, PLAU, PLB1, PLCB2, PLCB4, PLCD3, PLCE1, PLEC, PLEKHA2, PLEKHA7, PLEKHB1, PLEKHG4, PLEKHG6, PLEKHM1, PLIN4, PLIN5, PLP1, PLPP3, PLPPR2, PLPPR4, PLS3, PLSCR4, PLXNA2, PLXNA4, PMAIP1, PMEL, PMEPA1, PMF1-BGLAP, PNMA2, PNPLA1, PODXL2, POGLUT3, POLDIP2, POLE3, POLE4, POLR2J2, POLR3B, POLR3D, POM121, POMK, POPDC1, POU5F1B, PPARA, PPARG, PPARGC1B, PPFIA4, PPIL6, PPM1H, PPM1J, PPME1, PPP1R14C, PPP1R15A, PPP1R16A, PPP1R1A, PPP1R27, PPP4R4, PQBP1, PRAG1, PRC1, PRCC, PRDM1, PRDM5, PRDM8, PREX1, PRF1, PRICKLE1, PRICKLE2, PRICKLE3, PRKAA1, PRKAA2, PRKACB, PRKCG, PRKCQ, PRKX, PROS1, PRPH, PRR14, PRR22, PRRG1, PRSS12, PRSS16, PRSS23, PRSS35, PRSS51, PRSS56, PRUNE1, PRXL2A, PSAT1, PSD2, PSMB9, PSORS1C1, PSORS1C2, PTBP3, PTGDR2, PTGDS, PTGER1, PTGER2, PTGER4, PTGES3L, PTGS1, PTGS2, PTHLH, PTPDC1, PTPN7, PTPRM, PTPRR, PUS3, PWWP2B, PXDC1, PXMP2, PYGM, PYGO1, PYROXD2, PYY, QPRT, RAB15, RAB21, RAB25, RAB27B, RAB36, RAB3A, RAB3B, RAB6A, RAB6B, RAC2, RAET1G, RAET1L, RAG1, RALGPS2, RAMACL, RAPGEF3, RAPSN, RARRES2, RASGEF1C, RASGRF1, RASGRP1, RASSF2, RASSF6, RASSF8, RAVER1, RBCK1, RBM15B, RBM22, RBM38, RBM47, RBP1, RBPMS, RCAN2, RCBTB2, RCN3, RDH12, RDX, REEP1, REEP6, REG4, RELB, REM2, REP15, REPIN1, REPS2, RERE, RET, REXO1, RFTN1, RGPD3, RGS2, RHBDL1, RHBDL3, RHCE, RHEBL1, RHNO1, RHO, RHOBTB1, RHOBTB3, RHOD, RHOU, RIMBP3, RIMBP3B, RIMKLA, RIMS3, RIN2, RIN3, RIPK1, RNF144B, RNF152, RNF157, RNF167, RNF215, RNF4, RNF5, RNFT1, ROBO3, ROBO4, ROPN1B, ROR1, RPH3AL, RPIA, RPL3L, RPLP0, RPRD1B, RPS6KA2, RPUSD1, RRM2, RSPO1, RTKN2, RTL8A, RTL8B, RTL8C, RTL9, RTN4RL1, RUBCNL, RUFY4, RUNX2, RYK, RYR1, S100A1, S100A3, S100A5, S1PR1, SAC3D1, SACK1F, SAMD11, SAMD14, SAPCD2, SAXO5, SBK1, SCAF1, SCARA3, SCARA5, SCARF2, SCEL, SCIN, SCLY, SCML2, SCN3B, SCN4A, SCN4B, SCN5A, SCNN1B, SCRIB, SCUBE1, SCUBE2, SDC4, SDCBP2, SDHB, SDHD, SDR16C5, SECTM1, SELENOS, SELL, SEMA3B, SEMA3D, SEMA5B, SEPTIN4, SERINC2, SERPINA1, SERPINA3, SERPINA5, SERPINB1, SERPINB2, SERPINB7, SERPINB8, SERPIND1, SERPINE1, SERPINF1, SERTAD4, SESN2, SET, SETD1A, SF3A1, SF3A3, SFT2D2, SFT2D3, SGK1, SGSM1, SH2D1B, SH2D6, SH3GL1, SH3RF3, SH3TC1, SH3TC2, SHANK1, SHANK3, SHC2, SHC4, SHF, SHH, SHISA5, SIAH2, SIGLEC1, SIGLEC10, SIK1, SIPA1L1, SIPA1L2, SIRT2, SIRT4, SIRT6, SIX2, SKI, SKIDA1, SKIL, SKOR1, SLA, SLAMF7, SLC12A5, SLC15A1, SLC15A3, SLC1A2, SLC1A4, SLC1A5, SLC22A1, SLC22A17, SLC22A31, SLC24A1, SLC25A1, SLC25A22, SLC25A32, SLC25A35, SLC25A45, SLC25A48, SLC26A7, SLC27A6, SLC2A3, SLC2A4RG, SLC2A8, SLC34A3, SLC35B1, SLC35D1, SLC35G2, SLC35H1, SLC36A4, SLC3A2, SLC40A1, SLC43A2, SLC44A2, SLC44A3, SLC4A4, SLC4A9, SLC5A1, SLC60A1, SLC67A1, SLC6A12, SLC6A13, SLC6A9, SLC7A11, SLC7A2, SLC7A5, SLC7A8, SLC8A2, SLC9A2, SLC9A9, SLCO2A1, SLCO2B1, SLCO4C1, SLCO5A1, SLFN5, SLIT2, SLPI, SMAD6, SMAD7, SMAD9, SMAP2, SMARCA2, SMARCA5, SMARCD3, SMCO4, SMG7, SMIM10L2A, SMOX, SMPX, SMYD1, SNAI2, SNAP25, SNN, SNORC, SNTB1, SNTG2, SNX10, SNX15, SOCS2, SOCS3, SORBS1, SORT1, SOWAHB, SOX6, SPACDR, SPAG4, SPARC, SPAST, SPATA2, SPATA31H1, SPATA6L, SPATC1L, SPC24, SPDL1, SPDYA, SPDYE1, SPDYE16, SPDYE3, SPEF2, SPHK1, SPIN4, SPINK2, SPMIP1, SPMIP4, SPNS3, SPOCD1, SPOCK1, SPP1, SPPL2A, SPRN, SPTB, SPTBN4, SPTSSB, SPX, SRCIN1, SRD5A3, SRGAP1, SRM, SRPX2, SSC5D, ST6GALNAC2, ST6GALNAC3, ST8SIA6, STAB1, STAT4, STAT5A, STAU2, STC1, STC2, STEAP4, STING1, STK11, STMND1, STON2, STOX1, STPG4, STRA6, STX11, STX3, STX8, STXBP1, STYK1, SUCLG1, SULT1A2, SULT1C2, SUMF1, SUN2, SUN3, SUSD4, SUZ12, SVEP1, SYBU, SYCE3, SYK, SYNJ2BP-COX16, SYNPO2, SYNPO2L, SYT11, SYT12, SYT15B, SYT17, SYT3, SYTL5, SZRD1, TAC3, TAFA3, TAGLN3, TAMALIN, TAPBP, TBC1D16, TBC1D17, TBC1D26, TBX21, TBX4, TCEAL7, TCF7L2, TCHH, TCN1, TCN2, TCTN3, TDRD5, TECTA, TENM2, TENM3, TENM4, TENT5C, TEX14, TFCP2L1, TGFA, TGFBI, TGFBR1, TGFBR3, TGIF1, TGM1, TGM2, TGOLN2, THAP12, THAP4, THBD, THBS1, THBS4, THRB, TIE1, TIGD1, TIGD5, TIMP1, TIMP3, TINAGL1, TIPE3, TKT, TLCD2, TLCD3B, TLCD4, TLE6, TLL2, TLR5, TLX3, TM2D2, TMC6, TMED6, TMEFF1, TMEM106A, TMEM109, TMEM11, TMEM120B, TMEM121B, TMEM131L, TMEM132B, TMEM134, TMEM150C, TMEM154, TMEM158, TMEM169, TMEM171, TMEM182, TMEM187, TMEM217, TMEM240, TMEM245, TMEM253, TMEM254, TMEM266, TMEM268, TMEM35B, TMEM37, TMEM52, TMEM59L, TMEM61, TMEM74B, TMEM8B, TMEM9, TMEM98, TMIE, TMSB15A, TMSB15B, TMTC1, TMUB1, TMX2, TNC, TNFAIP3, TNFRSF11A, TNFRSF19, TNFRSF1B, TNFRSF6B, TNFRSF8, TNFRSF9, TNFSF12-TNFSF13, TNFSF18, TNIP2, TNN, TNNC1, TNS4, TOGARAM1, TOGARAM2, TOLLIP, TOM1, TOM1L2, TOMM7, TOX2, TP53INP1, TPBG, TPBGL, TPPP3, TPX2, TRABD2A, TRAF1, TRAPPC1, TREX1, TRIB3, TRIM14, TRIM34, TRIM38, TRIM45, TRIM6, TRIM71, TRIM72, TRNP1, TRPC3, TRPM4, TRPM5, TRPM8, TRPV2, TRPV4, TRPV6, TRUB1, TSC22D3, TSC22D4, TSEN15, TSHZ1, TSLP, TSN, TSPAN1, TSPAN10, TSPAN11, TSPAN2, TSPAN7, TSSK6, TTC39B, TTC9, TTLL11, TTLL2, TTLL6, TTPA, TTYH3, TUBA1A, TUBA4A, TUBA8, TUBAL3, TUBE1, TVP23A, TWSG1, TXN2, TXNRD2, TYRP1, UBL4B, UBLCP1, UBXN2B, UCN, UCP2, UCP3, ULBP1, UNC13D, UNC93B1, UPK1A, UPP1, UQCC1, UQCC3, UQCR10, UROD, USF2, USH1G, USP10, USP18, UST, UTS2, UTS2B, VANGL2, VAT1, VAT1L, VEGFA, VEGFD, VEPH1, VEZT, VGF, VGLL3, VIM, VIPR1, VLDLR, VMAC, VPREB3, VPS37B, VWA1, VWA2, VWA5A, VWF, WASF3, WDR70, WDR81, WEE1, WFDC1, WFDC3, WNT11, WNT3, WNT3A, WNT4, WNT5B, WNT6, WNT7A, WTIP, XK, XKRX, XYLT1, YAP1, YJEFN3, YPEL1, YPEL3, YPEL4, ZAP70, ZBBX, ZBED2, ZBTB18, ZBTB22, ZBTB7C, ZC2HC1A, ZCCHC12, ZCCHC2, ZCWPW2, ZDHHC4, ZDHHC8, ZDHHC9, ZFP36L1, ZG16B, ZHX2, ZKSCAN2, ZMAT1, ZMYM1, ZNF112, ZNF185, ZNF19, ZNF211, ZNF219, ZNF329, ZNF365, ZNF385A, ZNF419, ZNF423, ZNF425, ZNF45, ZNF524, ZNF576, ZNF579, ZNF585A, ZNF598, ZNF613, ZNF616, ZNF648, ZNF816, ZNRF1, ZP3, ZPLD1
